Source: Rummagene, which extracts columns of genes from supplementary tables. Genes are given as human symbols even where the study used another organism, and not in the table's order.

Genes (788): FAM167A, ASCL1, WDR47, CCN1, PAK1IP1, IARS1, RAPH1, ABCC4, LRRK2, JAK1, CLP1, RPS27L, VSTM4, PRKCA, UNC80, NRP2, GDI1, ARMCX3, KLF7, ASIC1, ATP7A, JUP, TENM4, PPP1R15A, NDUFB10, SORCS1, PUS1, NUP188, SGK1, ITGA9, PES1, PRICKLE1, SHISA4, EFCAB5, NEFH, JPH1, DKK2, HNRNPM, FGFRL1, RD3, CHRNA3, TTLL3, EBPL, PLXNB3, PLCH2, MYC, PRKAR1A, TOX2, SERINC2, KIAA1217, XPR1, RIDA, GCH1, DUSP23, GTF3A, RHOB, NGFR, PLEKHA2, ACAP2, EML6, GSK3B, PTPRN, ACE, UNC13D, MYL6, SLIT3, C1QBP, PTN, RIT1, SPTBN1, PSMB3, PA2G4, SLC5A6, GEMIN5, NME2, DLK1, TP53INP1, APOBEC3F, MCCC2, PLEKHA6, VGF, KCTD12, LAMA1, PLK1, TMEM87B, PPP1R13B, GOT2, MRAP2, MTCH2, RAB3B, TNFRSF12A, ODC1, C7, ACACB, ALDOC, PEG10, AMMECR1, PPFIA4, CSE1L, PPA1, CACNG4, SLC22A17, FABP5, C1QL1, PNP, IL6ST, MRTO4, MYO15B, DRP2, NTRK1, GALNT16, TFPI2, INHBA, APLP2, SLC39A8, SNRPD2, EHBP1L1, SDCBP, SSBP1, KCNK3, PPP1R3B, IDS, SMARCC1, ST3GAL6, CALB1, RAP1GAP2, TFAP2B, EIF4EBP1, LRP10, NECTIN1, CREB3L2, SECISBP2L, NAP1L5, ENO3, C15orf61, TAP1, RASL10B, PTDSS1, CENPV, GNL2, PLIN2, MVP, CHGB, IGSF3, KLF10, GDF15, RPS6KA2, TCAF1, MT-ATP6, NPY, DNAJC12, ZNF804A, OGA, GNG7, NDUFS6, HSP90AB1, PEBP1, PFAS, SEMA6D, CD320, TIMP2, CASD1, MT-ND6, GRM7, ECEL1, SEZ6L2, COL6A2, PCLO, HID1, LOX, GRIPAP1, TGM2, ENO1, ZDHHC21, NYNRIN, NSG2, BZW2, SGSM3, RAN, MYCN, PRDX6, C18orf32, GAB2, H1-0, CCNL1, CCT8, MCM2, MTHFD1, CBLN2, SHC2, NABP2, PDE7B, SFMBT2, CDKN2D, COX5A, NDUFS5, ALK, CCNG2, ECE2, TPM1, CCSER2, VIM, NPHP3, RRAS, FSTL1, IGSF8, TBC1D4, NME1, GNG2, MRPL47, MRPL11, THSD4, RIMBP2, S100A10, TBC1D30, UBE2H, STK26, PRDM8, ADK, TDRKH, DKK1, PARK7, TRAP1, PHGDH, OTULINL, ENO2, ZDHHC2, EDEM1, TLE6, ACHE, UHMK1, CORO6, KCND1, KCNH6, LGALS1, NTNG2, NRCAM, GPR153, PTH2R, RIMS3, PAICS, CDH24, WDR12, MRPL15, GAREM1, PPIF, NR2F2, SCN9A, ZNF385D, MTHFD2, IRS2, TM7SF2, BAZ1A, CLIP3, SERBP1, SMAD3, GABBR1, REEP3, STAT2, SRM, B3GALT2, LMO3, HSPD1, PCBP3, ITGA1, KCNH8, MRPS23, ACVRL1, PSMB2, TXNRD1, CHRM3, HNRNPAB, SV2C, EEIG2, NLGN3, FRAT2, ATRNL1, NDUFB9, LRRN3, COL6A1, FAT1, PHB1, TKT, TSPAN13, URGCP, TCF4, RFTN1, ATP5MC1, GNL3, DPH5, SFXN4, TNFRSF25, ZSCAN30, LINGO2, NYAP1, CCND1, BMPR2, B3GNT2, SPTAN1, ADCY6, ALCAM, GPR37, CHST15, LAMA5, CMSS1, GNG11, GRB14, LMO4, SDHB, MRPS34, DYRK1A, GGTA1, SAMD4A, PHLDA1, ANO6, EIF4A3, MIX23, HNRNPC, GLDC, LRRN1, SLC6A15, ANK2, CLSTN3, NACAD, GRIA4, PAPPA, MITF, DSEL, TFRC, EPS15, NEDD9, PTMA, ORAI3, PDZD2, MAP3K1, RUNX1T1, CCDC33, PGPEP1, SPOCK2, COX7B, DCTPP1, STON1, VSNL1, CANX, EBNA1BP2, ZNF117, POLR3G, ELAVL4, MTHFD1L, LOXL2, ZBTB7C, TMEM229A, SEMA5B, SCN3B, CD9, IL17RD, FZD7, RUFY3, CDK5R2, DDN, CYRIA, TIMM10, RNF213, KCTD7, DST, PMEL, LYPD6B, SYP, DNAJB14, CADM1, RANBP1, INSRR, UQCRH, EFR3A, KIFC2, DUSP6, SLC7A2, AZIN1, SEMA3C, NDUFAF2, RGS5, SEL1L, RAI14, FCHSD1, NUCLEOLIN, LAS1L, VEGFA, RFLNB, SYCP2, MDH2, STARD4, MIEF2, CPT1A, HIF3A, ARHGAP36, PCDHB9, CPSF3, TIMP3, RBM5, FJX1, SKIL, TUBB2A, ADAMTS1, NPM3, MIB1, CDH2, DAG1, SEMA6C, NBL1, RSL1D1, PJA2, DCLK2, PSMG1, PFDN2, AP1G2, CYP26A1, CACNG8, LGR5, SGCB, CACNA1B, SLC27A2, HNRNPA2B1, APEX1, ZBTB22, FRMD4B, DCAF4, RASGRP2, FBN1, ALDH18A1, CNBP, ABHD2, SYT9, SF3A3, KATNAL1, VWA5B2, LPCAT2, ALKBH8, ADD3, L1CAM, IGF2, ABCE1, RASSF8, HGSNAT, ELN, MGP, RCN1, DBH, MANF, CTPS1, NOMO3, PACS1, FBL, SLC44A5, KCNK1, HSPE1, CDH11, CLDN9, NHP2, LAMB2, CTSC, PPARGC1B, COX14, PLXNA3, GALT, ACSS2, AEN, GSR, POU3F2, IFI27L2, SLC7A5, APLP1, KALRN, PLCXD3, PLXNA4, FBXO2, POLR2F, UBE2QL1, MAP1B, TAGLN, KAT2A, TOMM7, ILF2, TMEM234, DNAAF5, SETX, ABCF2, ADAMTS7, AK2, PLCD3, OPRM1, RPL38, NPM1, NCAM1, IQGAP1, MRPL3, CD46, BNIP3L, F2R, RALGPS1, LMNA, ATP5F1B, DDX39A, SNRPF, LTBP2, TPST1, TTC9, STMN2, TBL1X, SGSM1, SLC6A2, CAMKV, OPTN, CCT6A, BIRC5, SSH2, EPOR, ARMC6, TEX15, DPH2, PCDH17, HMGA1, CELF4, BICD1, LIMCH1, LDHA, ZNF83, WDR77, SYT11, CAPN1, HYOU1, MRC2, UTP20, CRELD1, RTL1, BCL11A, JAM2, ADISSP, MAGED2, CAD, RRAGD, SLC2A10, MT-ND3, TRIB1, NOP14, SYT5, KDM1A, PGGHG, PLK2, GATB, CHST11, PUS7, PLD6, NUMB, PLXNA2, KNSTRN, FOS, NAV2, ELAPOR2, MSX1, ANXA2, KLF15, TRPM4, SCFD2, MMP2, PPIH, CCDC122, UQCRQ, MAN1A2, COL5A1, MMP24OS, NIPA1, FTL, GOLGB1, CBFA2T2, ALDH1A3, KIF21A, ADAM12, RGS10, ZNF365, MRPS15, ITGB1, PRDX1, TMEM97, DPYSL3, EGR1, PSMA5, XYLT1, ABCD2, FKBP4, RUSC1, WSB1, GAREM2, YJEFN3, DRGX, LDHB, EIF5A, MAPT, SLC16A1, SLITRK6, HS3ST2, SLC25A29, DKC1, PRMT5, POP1, RET, LRRC8C, CACNA2D2, GPR137C, RTN1, PLCD4, KIAA0825, POLE3, GNG8, CCDC184, DDC, LSG1, EFNB2, PLCD1, TXN, ECSIT, HERPUD1, IMP4, BRINP2, ATP1B1, UNC5C, PCDH1, CREB5, LIG3, PSD2, HERC5, BID, STRA6, TOP6BL, RABEPK, ISLR, RRP1B, TMX4, PPP1R16B, POLR2H, ABLIM1, RRP12, ABTB1, FARSB, EML4, AHCY, EPOP, MT-ATP8, SLIRP, ZNF792, RUVBL1, REXO2, ISOC1, SF3A1, HNRNPL, ASL, SHC1, NR4A3, UCK2, NTRK2, LHFPL2, VARS1, CERS5, GNPDA1, AURKA, BOD1, PTPN21, PIMREG, NUDT17, TTLL7, CHRNB4, SESN3, PRPS1, HSPA9, ATP6AP1, SLC44A2, MT-ND5, NCR3LG1, DKK3, CLEC2D, ABTB3, SEZ6L, CYB561, IQGAP3, ACTL8, LAMP5, RTL5, OAS1, L3MBTL1, HS6ST1, LSM2, RUFY2, ISLR2, SLC8A3, XPO4, SNRPC, CHRM1, DDAH2, PLEKHG5, PUM3, DLG4, BLK, BEGAIN, AHNAK, FOXI3, DOP1B, SPRY4, SLC12A4, FNDC4, RRP9, PHF1, CELF3, FICD, RASA4, LRPPRC, SCG2, NAPB, LUM, FAM216A, IQCN, CRABP2, SPATA20, PAPLN, NAE1, CPNE2, JRKL, PRRT4, PRSS12, ASTN1, TRIM36, OBSCN, BAALC, ID4, HSPA6, SOX4, ATP8B3, ANGPTL4, MCM7, COXFA4, BACH2, HS6ST2, CMKLR1, FBXO8, AKT3, PRMT1, LEF1, SERINC1, SENP7, NRBP2, EIF2B3, HPCAL1, EPB41L5, HSP90B1, CLIP2, MINDY2, COQ3, RAB29, TMOD1, ABCA12, RAB6B, COLQ, ACADVL, NOP16, MAPK11, LTK, HSPA5, LPAR3, YBX1, MT-CO3, GPR155, TSPAN18, PRDX4, ADAMTS9, MT-ND2, NKAIN1, CCT3, GULP1, SLC18A1, SYNPO2, MT-CYB, WDR43, JMJD7-PLA2G4B, DIO3, SH3PXD2A, MPPED2, CALCOCO1, COQ8A, ATP5MC3, CNRIP1
Column: 13073_2017_407_MOESM5_ESM.xlsx-mycn-sy5y-se_single_24DMSO_vs_4-Unnamed_1

Genes (99): WNT3A, SOX2, SHH, KLF4, CXCR4, ISL1, REST, EDN1, FGF1, IL1B, BRD2, AR, VEGFA, MXI1, E2F1, EGFR, BRD4, PRL, ARNT, AGT, CCN2, PHOX2A, HIF1A, SP1, HSPA9, FOS, SMAD4, NTRK1, HRAS, RAF1, ADCYAP1, SP3, IKBKB, TERT, IFNG, BMP2, EGF, COMMD1, FN1, RBPJ, HGF, BDNF, PGR, NGF, DICER1, MYB, TFAP4, ATN1, HTT, SYVN1, F2, LMNB1, GDF2, TGFB1, AKT1, EPAS1, FOXO3, BMP4, FGF2, TCF4, ERBB2, SOX10, NFKBIA, CREB1, LEF1, RCE1, NOTCH1, APP, MAX, ESR1, TWIST1, PSEN1, IL5, SMO, RARA, TP63, KLF2, RBL2, WNT5A, TGFB3, MAPT, MYC, NR3C1, CTNNB1, KMT2A, PTH, IGF1, KRAS, NRG1, POU4F1, COL18A1, PDX1, INSR, MYCN, EIF2AK3, MAP2K1, TP53, TNF, LIPE
Column: 13073_2017_407_MOESM6_ESM.xlsx-Sheet1-Table_S5_Top_100_ITRs_per_treatment_as_identified_by_IPA_from_the_RNA-seq_data_Each_treatment_was

Genes (60): HNRNPA2B1, SP1, FGF1, IGF1, KLF2, HTT, IFNG, IL1RN, HDAC4, DMD, GLI1, SMO, INHA, HOXC6, PAX3, IKBKB, FOS, FGFR2, TNF, ERG, TP53, PGR, NKX2-3, IL1B, ESR2, SMARCA4, MITF, CCND1, TGFB1, FGF2, EGFR, SMAD4, WNT3A, AGT, ERBB2, ZNF217, BRD2, NOTCH1, DICER1, TRIM24, VEGFA, F2, HRAS, NFKBIA, REST, RAF1, SP3, POU4F1, GDF2, TERT, MAPK1, TGFB3, CTNNB1, BMP6, NEUROG1, NR3C1, KRAS, IFNA2, HIF1A, OSM
Column: 13073_2017_407_MOESM6_ESM.xlsx-Sheet2-Upstream_Regulator

Genes (968): PAPPA, NOS3, SOAT1, CLASP2, NPC1, MEF2A, RELA, FGF2, SMO, HCRT, GFRA1, TCF3, AHR, STAT3, AMOT, FOXC1, BRMS1, MAPK14, LAMC1, FOXL2, GDNF, RXRA, TFAP2C, GFAP, MEF2C, ITGB3, JUND, NPPC, NANOG, HOXD9, STAR, BRCA1, CR1L, HLX, PTGER2, RTN4, NKX2-1, APP, ZNF217, S100P, HSPG2, PTGS2, RIGI, MTA1, WNT10B, HOXA7, NCAM1, ATN1, IL1A, GLI1, PARP9, ACACB, RARA, DNAH8, LMNA, MTPN, LTBP1, ASAH1, IFNL1, PRKD1, CCR1, FOXO4, HNF4A, GRM5, CAT, SQSTM1, OLR1, ITGAV, PPARG, NRXN1, MAML1, ERBB3, ILK, BID, APBB1, ASCL1, GABPB1, MEDAG, CHRM1, TBX5, HOXA13, LGALS1, SUPT16H, SKI, FZD8, PLA2G6, PDX1, GPX1, ERVW-1, TOR2A, CNTF, DTNBP1, BSCL2, POSTN, ADA, HSF4, EIF2AK2, SMAD6, ACTN4, MAPT, CBX5, PURB, SMAD5, IL5, FBXW7, ZBTB17, RARB, STRAP, PRKCA, USF2, TAC1, HAND1, COL18A1, KMT2A, ETV4, NGF, CSF2, JAK2, IL15, YY1, TRAF2, GJA1, ERBB4, GABPA, MTOR, S100A8, NCOA6, FKBP4, TCF4, RBL1, HIF1A, CNR1, EIF2AK3, NPR1, DES, E2F1, LIMS1, MST1R, MAPK1, CD247, IL2, CD9, CD40LG, ACKR3, GLIPR2, F2, IKBKB, NFATC2, EPAS1, GATA1, IDH2, PDGFB, PAX6, XBP1, CD44, PFN1, IFNG, JAG1, KNG1, CLDN2, HOXD3, OGA, CTF1, PRDM16, SELPLG, IGFBP4, DYSF, ICMT, SELP, NR4A2, SERPINB2, TCL1A, MSTN, PAX3, BDNF, RILP, HNRNPAB, TNFSF10, SMARCB1, MAD1L1, SPTAN1, HOXB4, PRKG1, CD24, PLCL1, HDAC1, SMAD2, BMP15, JUNB, IRF5, MIF, NR4A1, EGR2, ERG, CSF1, NOG, IRS2, CYP7A1, AQP11, PLG, TLR3, FN1, ADAM9, ZBTB16, NFKB1, PAF1, LYN, FABP4, ADAM10, MET, HIVEP2, BAX, F3, TGFB1, FGF10, UTS2R, FOXO3, ELAVL4, MMP2, NDN, ARRB2, IFNAR1, CX3CL1, BIRC5, PPP3CA, NLRP12, CSF3, PTH, JAK3, TICAM1, PDGFRA, KITLG, LMNB1, CDKN3, WT1, SERPINE1, PSEN1, TGFA, FOXC2, TARBP2, IFNAR2, IL17A, PROC, NRG1, PTEN, RTKN, SEMA7A, IFNK, UPF2, NUPR1, GDF5, STK11, YAP1, PSMB9, TBK1, MYH9, ALB, MYC, BCL6B, FAM3B, PTPRE, BMP4, KCNJ9, TNC, ADAMTS5, APOC3, EGF, DLL3, SUMO3, MAP2K6, KRAS, PRKRA, IGFBP5, FAS, ETV5, SLC18A3, EDNRA, TYROBP, FMR1, IGFBP2, YWHAQ, BDKRB2, CYP27A1, ACOX1, ISG15, IL3, TWIST1, SND1, EPO, TLR5, CREM, BGN, SMARCA2, HIC1, FOSL2, FYN, KDR, HBEGF, PHF21A, NOX4, F7, ZNF608, FH, GFI1, ITK, CYP2E1, FADD, GALNS, KLF6, HOXC8, MBP, TSC2, PSMD4, CYLD, SIM1, LPA, NR3C1, ELOVL5, USP18, SLC8A1, HMGA1, CTSS, BMI1, E2F5, HBB, VEGFA, XDH, IFNA2, DNMT3B, ETV1, ALDH1A2, MAP3K8, SERPINB7, POU3F3, PTPN6, CHUK, RACGAP1, HOXA9, OMG, RBCK1, RELN, SIRT2, HOXC6, ADORA2A, CACNA2D1, RANBP9, TNFRSF1A, ATP7B, F2R, DAG1, SAMSN1, S100B, SERPINF1, AGT, ICAM1, FOXF1, KIT, INS, MRTFB, CD5, SREBF2, MRTFA, ADRA1A, TRADD, CHI3L1, TLR4, TF, PTK2, SCUBE3, APC, NEDD9, PARP2, WNT5A, NPC1L1, PCGF2, FOSB, PON1, COL7A1, SOX2, TGFBR1, TBX2, HDAC4, ALOX15, PGR, SETDB1, TRAF7, SSRP1, GDF2, DICER1, SMURF1, APOE, AHI1, NR1I3, RAB7A, RGS3, VIM, LGALS3, KMT2D, IL1RN, SOCS7, DRD5, PLK2, BDKRB1, MAP3K7, CHRM3, RAF1, ADM, NKX2-3, CMA1, CREB1, PTPRA, HOXA10, EZH2, ESR1, NR3C2, PEA15, COL9A1, TP63, YY2, HOXB8, RUNX2, GRIA1, LPAR1, TIAM1, IL10, BICC1, TRH, HGF, ATG7, TGFB3, IRF3, SPDEF, SF1, PLN, PLIN5, SOX5, MYOD1, ACHE, PGF, TMSB4X, IL11, CYBB, SPRY2, RBM5, PKD1, MYCT1, NEUROD1, STAT5A, SERPINE2, RUNX3, ID1, IHH, RLIM, KDM5B, MEN1, EGR3, RCE1, GATA4, IL27, NKX3-1, SRY, CDH1, LDLR, SOD1, ETS1, PLAUR, CREB3L1, RGS19, HNF1A, SUMO2, LPIN1, S100A4, FOXO1, SMARCA4, MECOM, GAB2, VGLL3, POR, GPR4, IL4, HOXD10, RAC1, WNT1, VIP, PMP22, ELK1, LAMP2, SBDS, IL6, ITGB6, CCL11, TNFSF14, BMPER, KDM3A, ADAM12, B2M, LRP6, MYCN, NAB2, NOTCH3, CALCA, ARSA, HTT, PTGS1, JUN, BMP2, LEP, ACTB, PRNP, NTRK2, ACAT1, LIF, OSBPL8, IL12B, SOX11, STAT5B, SFRP1, SGCD, THRB, PRKAG3, ERBB2, S1PR2, MAPK3, TNFSF11, ELF3, EGFR, TAF4B, HSPA9, TP53, KLF15, MITF, RGS2, FOXN1, TCF12, RASA1, FGFR2, CCL5, GLI2, CYP51A1, KCNJ5, WNT3A, MED28, CCN5, TRAF6, SRC, PTGES3, RARG, EPHB4, HDGF, MYOC, SPRY1, IDH1, ACKR1, SP100, ADIPOQ, MGAT5, WWTR1, MEMO1, NGFR, PRKCD, DRD2, MAPK9, CCR5, MEOX2, CYP2J2, NME3, FGFR1, CFL1, NFKBIA, EN2, MTF1, HAND2, HSD11B1, CCND1, MAPK8IP1, RNASE2, TFAP2A, ABCB4, INSR, CXCR4, DKK1, FREM2, LRP1, UBE3A, ADCYAP1, TAF4, PTPRJ, CIP2A, TWIST2, IRS1, HES1, EPHB1, RETSAT, SPP1, PPP1R1B, FOXA2, SERPINH1, ZFP36, KLF2, NMB, CLDN7, PRKAA2, LTBP4, VCAN, NOTCH1, IGF2BP1, PDGFC, CCN1, CD2, F10, SCIN, COMMD1, ITGB1, RNF139, IL1B, CDKN2A, NRG2, TRPV4, S1PR3, ACSL5, PIN1, AGRN, OSM, DTX1, CDH11, NFATC1, LAMB2, SMARCD3, MDK, IGF1R, SGCB, VHL, USF1, FHL2, MEF2D, CDK9, F2RL1, NTRK3, OXT, CBX1, IL6ST, NEUROG3, MECP2, RHO, MAP3K14, CD3E, FOXA1, GRIA2, HDAC3, EP300, HAS2, RLN2, GSTP1, CYP19A1, MAVS, RBPJ, GRM3, ESR2, GATA2, ETS2, PRDM8, GAL3ST1, ISL1, MIB1, GCG, DACH1, SMAD4, VTN, ITGA3, SP3, SH2B3, NCSTN, IRF2, NRF1, LMO4, WWP1, ACVRL1, PTX3, SPARC, S100A9, FGF1, PLK4, TGFBR2, SRF, MGAT3, TP73, CBX3, HOXA5, NR0B2, EDN3, EGFL7, IFI16, PRKCE, RB1, AXIN1, CTNNB1, SOCS3, PTP4A3, FGF7, IGF2, POU4F1, TGM2, HDAC5, CD40, TLR2, ARRB1, ADRB3, INHBA, EREG, POU4F2, IL12A, PPARD, HNRNPA2B1, VLDLR, APOA1, PBX1, NTRK1, IRF7, CD14, ARID5B, GNA12, ZNF521, AGER, MAP3K3, ADRA1B, BNIP3L, RET, EN1, FOS, PRKCB, AKAP13, SOD2, KCNK2, NPC2, FASLG, COL4A3, FBN1, PLAA, A2M, ELK4, NFATC3, FABP2, NMNAT1, MPL, EGR1, IKZF1, NOTCH4, AEBP1, SREBF1, TLR9, LRRC8C, CYSLTR1, HSPD1, AGTR1, HDAC2, BMP7, NPPB, ATIC, NFYA, ELF4, NFIB, ZNF202, INSIG1, HSD17B4, LIPE, ELAVL3, HTATIP2, NR1I2, TERT, NUP155, DOCK8, TRIM24, ENG, COL1A1, IL1R1, GH1, IRAK4, ATF1, PPRC1, CAV1, MYD88, ARHGDIG, FLT3LG, DGCR8, STAT6, ZFP57, IL13, NKX2-5, WWC1, SCAP, IRF1, MXD1, GFPT1, ADRA1D, MIA, DMD, MAP2K4, NLRC5, POU3F2, BMP6, AKT1, MGP, GLIS2, TET2, TGFB2, SMAD1, MAPK8IP2, MMP14, GDF9, CLCA2, ZIC3, NFE2L2, BAG1, PARP1, CTBP1, LNX2, MBD3, JAK1, CCN2, INHA, ACVR1, SMURF2, PRL, NEUROG1, ZYX, ONECUT1, STAT1, LPL, XPO1, PRRX1, IL18, STAT4, TNFAIP3, ITGA5, TRDN, GNA15, IFNB1, SMAD7, EVC, TFEB, STAMBP, SYVN1, EBI3, FOSL1, AVP, PLAGL1, MAP3K1, MYOCD, RXRG, SOX8, TIMP1, SOCS2, POMC, ANGPT2, DCN, SIRT1, HDAC6, OTX2, SP1, IGF1, C5, IFRD1, PBX2, PRDM5, CDKN1B, SATB2, RPSA, SASH1, CBX2, TREM1, LEPR, ARNT2, HRG, ALOX12, CXCL12, AR, SFTPA1, PLAG1, APLNR, MAP2K1, IKBKG, SPI1, CHD4, DAB1, CEBPA, GNMT, PTHLH, EDN1, HSPB2, ADAMTS12, RETN, PAX7, GPER1, MMP9, HRAS, LIN28B, TNF, BRD2, ZMIZ1, PLAU, NT5E, SHH, ZNF652, ATP8A2, HNF1B, TNFSF12, FRMD6, MSGN1, BARX2, LYL1, HMOX1, PTGER1, GATA3, MAP2K7, CALR, TAL1, CD38, PTGES, TBXT, CCL2, FGF8, GAS1, EED, PRKG2, SPINT2, MAPK11, AGO2, CDK4, FEZF2, PRMT5, INHBB, TNFRSF1B, PITX2, H2AZ1, CEBPB, LEF1, ACTA2, PLP2, PLAT, FANCC, ACP1, SATB1, STING1, ELK3, CDCA7L, SCT, GLI3, ITGA2, KLF4, CREBBP, FSHB, HPSE, USP37, NREP, KCNJ2, SMAD3, RHOJ, LHX6, REST, MAPK8, TNFSF13B, RHOA, SOCS1, SNAI2, LMO1, IFNE, ACE2, SOX10
Column: 13073_2017_407_MOESM6_ESM.xlsx-Sheet3-2000-2014_Ingenuity_Systems_Inc_All_rights_reserved

Paper: PMC5303304 (part 2 of 2)
